Paper: PMC11023634 (part 3 of 3)
Gene lists read by software from the paper's tables and supplementary files (Rummagene). Names were converted to human gene symbols, whatever the organism studied; row order is not kept.

Column: pntd.0012085.s006.xlsx-24h_downregulated_genes-elements
Genes (1288): ABCA13, ABCA3, ABCA7, ABCC5, ABCF2, ABCF2-H2BK1, ABHD14B, ABHD17A, ABI3, ABLIM3, ABTB1, ACADS, ACAP1, ACAT2, ACLY, ACO2, ACOT8, ACOX2, ACSF2, ACSF3, ACSS1, ACSS2, ACTG1, ACTR1A, ACY1, ADA, ADAP1, ADCY4, ADGRE1, ADGRE5, ADGRG5, ADI1, ADISSP, ADORA2A, ADORA3, ADRB2, ADSL, AEN, AGRP, AGTRAP, AHCY, AIF1, AIMP2, AKNA, AKR1A1, AKR7A2, ALAS1, ALDH16A1, ALDH3B1, ALDH4A1, ALK, ALKBH7, AMDHD2, ANAPC7, ANGEL1, ANKRD13D, ANKRD23, ANKRD39, ANTKMT, ANXA11, ANXA2R, ANXA6, ANXA7, AOAH, AP1B1, AP1S1, AP2M1, AP2S1, AP4M1, APEH, APEX1, APRT, AREL1, ARF5, ARFGAP2, ARHGAP25, ARHGAP31, ARHGAP4, ARHGDIA, ARHGDIB, ARHGEF3, ARMC6, ARMC9, ARMH1, ASB13, ASF1B, ASGR2, ASIC1, ASL, ASPNAT, ASPSCR1, ASRGL1, ATAD3A, ATG7, ATP5F1B, ATP5F1D, ATP5MC2, ATP5MF, ATP5MG, ATP6V0B, ATP6V0C, ATP6V0D1, ATP6V0D2, ATP8B4, ATPAF2, AVPI1, B3GNT8, BABAM1, BAIAP2, BANF1, BAX, BBLN, BCAS3, BCAT2, BCKDHA, BCL2, BCL2L1, BCL3, BCR, BCS1L, BDH1, BLVRA, BLVRB, BOLA2, BOP1, BORCS6, BPHL, BPI, BRMS1, BSCL2, BTBD2, BTBD6, BTD, BTG2, BYSL, BZW2, C11orf21, C16orf95, C1QA, C1orf21, C2, C2CD2L, C3AR1, C5AR1, C5AR2, C8G, CA11, CABLES1, CACNA2D3, CACNA2D4, CALHM3, CAPG, CAPNS1, CARD19, CARM1, CASTOR1, CASTOR2, CBX6, CCDC124, CCDC167, CCDC22, CCL1, CCL13, CCL2, CCL23, CCL3, CCL4, CCL5, CCNB1, CCNB2, CCND3, CCNQ, CCT3, CCT7, CD14, CD163, CD180, CD209, CD22, CD244, CD300A, CD300LB, CD302, CD33, CD37, CD4, CD81, CD84, CDA, CDC20, CDC25B, CDC34, CDC42EP2, CDC45, CDCA4, CDCA8, CDKN2A, CDKN2C, CDT1, CEACAM21, CEBPA, CEP131, CERK, CERS4, CES3, CFAP298-TCP10L, CFD, CFL1, CFP, CHCHD6, CHID1, CHMP4A, CHST10, CHST13, CHST2, CIAPIN1, CIDEB, CISD3, CISH, CITED4, CKLF, CLCN2, CLCN7, CLEC10A, CLEC11A, CLEC12A, CLIP2, CLPB, CLTB, CLTCL1, CLYBL, CMTM7, CNIH3, CNPY4, CNTNAP3B, COLQ, COMMD3, COMMD5, COMMD7, COPG2, COQ8A, COQ9, CORO1A, CORO1B, CORO7, COTL1, CPNE2, CPVL, CR1, CRTAP, CRYBB1, CRYBB3, CRYL1, CS, CSF1R, CSF3R, CSK, CSRP1, CST7, CTDSPL, CTNNBIP1, CTPS1, CTSB, CTSC, CTSD, CTSH, CTSO, CTU2, CUEDC2, CYB561A3, CYB5R1, CYBB, CYGB, CYP2S1, CYP46A1, CYP51A1, CYSLTR1, DAAM2, DACT3, DAGLB, DAP3, DAPK2, DBP, DCAF15, DCTN2, DCTPP1, DCXR, DDB1, DDB2, DDX28, DDX39A, DDX56, DEAF1, DECR2, DEF6, DEF8, DENND3, DENND6B, DEPTOR, DGCR6L, DGKD, DHCR24, DHCR7, DHFR, DHRS1, DHRS3, DHX30, DLST, DLX1, DNAJC17, DNASE2, DNMT1, DNPH1, DOCK9, DOP1B, DPEP1, DPEP2, DPP3, DPP7, DTNB, DUS1L, DUSP2, DYRK4, EBP, EBPL, ECI1, EEF1B2, EEF1G, EEFSEC, EFTUD2, EGFL7, EGR1, EGR3, EHMT2, EIF2B2, EIF2B3, EIF3D, EIF3F, EIF3K, EIF4A1, EIF5A, EIF6, EIPR1, ELOB, ELP6, EMILIN2, ERCC2, ERG28, ERI3, ESYT1, ETV5, EVI5L, EXOC4, EXOSC5, EXT2, EZR, F11R, F12, F13A1, FADS1, FADS2, FAF1, FAHD2A, FAHD2B, FAM117A, FAM216A, FAM222A, FAM234A, FAR2, FARP1, FASN, FBL, FBXL18, FBXO10, FBXW9, FCER1G, FCGBP, FCGR1A, FCGRT, FCMR, FCSK, FDFT1, FDPS, FDXR, FECH, FERMT3, FES, FIS1, FKBP4, FLOT1, FLOT2, FLYWCH2, FMNL1, FNTB, FOXC1, FOXRED1, FPR1, FRAT1, FRAT2, FUCA1, FUOM, FXYD6, FZD7, GAA, GAB2, GALE, GALM, GALNT14, GALT, GAMT, GART, GAS7, GATB, GATD3, GCDH, GCHFR, GET3, GFUS, GGA1, GGT1, GGT5, GIMAP1-GIMAP5, GIMAP5, GIMAP6, GIPC1, GLB1, GLB1L, GLIPR2, GNB1L, GNG7, GNPDA1, GOLGA7B, GOLGA8M, GOLGA8N, GOT2, GPIHBP1, GPN3, GPR157, GPR162, GPR84, GPS1, GPX1, GRAMD1B, GRAMD4, GRB10, GRHPR, GRIK3, GRK2, GRK6, GSG1, GSR, GSS, GSTK1, GSTZ1, GUSB, GYG1, GYPC, H2AC25, HACL1, HADH, HAGH, HAGHL, HAVCR2, HCK, HDAC7, HDDC3, HDGF, HDHD5, HES6, HGSNAT, HHEX, HIGD2A, HINT1, HLA-DMA, HLA-DRB1, HMGCL, HMGCR, HMGCS1, HMMR, HNRNPLL, HOMER3, HOXA3, HOXA7, HOXC5, HPS6, HPSE, HRAS, HRH2, HS1BP3, HS3ST2, HSD17B10, HSD17B14, HSPB1, HYAL2, ICA1, ICAM3, ICMT, ICOSLG, IDH2, IDUA, IFI30, IFITM2, IFNGR2, IFRD2, IFT52, IGFBP4, IGFLR1, IL10RA, IL10RB, IL12RB1, IL16, IL18, IL22RA2, IL27RA, IL32, ILK, ILKAP, IMPDH2, INCA1, INKA1, INSM1, IP6K1, IPCEF1, IPO13, IPO4, IRAG1, IRAG2, ISCA2, ITGA3, ITGA4, ITGAD, ITGAL, JADE2, JDP2, JMJD8, JUNB, KANK1, KBTBD11, KCNQ1, KIAA0513, KIAA1671, KIF22, KIF2C, KIF3C, KIF4A, KIFC3, KLC2, KLF16, KLHDC3, KLHL18, KLHL30, KMT5C, KNOP1, KPNA2, KREMEN2, KRT36, KSR1, L3MBTL1, L3MBTL2, LAIR1, LAMP1, LAMP5, LAMTOR1, LAMTOR4, LAT2, LDB3, LDLR, LETM1, LFNG, LGALS1, LGALS12, LGI2, LILRA5, LILRB2, LILRB5, LIMK2, LMBR1L, LMNA, LMNB1, LMO1, LMO2, LMTK1, LOC102724023, LOC112267855, LOXL3, LPCAT4, LRFN3, LRMDA, LRP1, LRP3, LRRC14, LRRC25, LRSAM1, LRWD1, LSM10, LSM4, LSS, LTA4H, LTB4R, LTB4R2, LY86, LYL1, LYPLA2, LZTR1, MACROD1, MAEA, MAFB, MAGED1, MAN1B1, MAP2K2, MAP2K3, MAP3K14, MAP7D1, MAPK12, MAPKAPK3, MAPRE3, MARCO, MARS1, MAST2, MAZ, MCAT, MCM2, MCM6, MCM7, MCRS1, MDP1, MECR, MED16, MED27, MEF2C, MELTF, METTL2A, MFNG, MFSD2A, MGAT4B, MICAL1, MICOS13, MID1IP1, MIEF2, MIEN1, MIF4GD, MINDY1, MIPEP, MKI67, MLXIPL, MMAB, MMP15, MMP2, MMP24-AS1-EDEM2, MMP25, MON1A, MOSPD3, MPG, MPND, MPP1, MPST, MPV17L2, MREG, MRPL12, MRPL24, MRPL34, MRPL38, MRPL4, MRPL41, MRPL54, MRPS11, MRPS18A, MRPS26, MRPS34, MS4A4A, MS4A6A, MSMO1, MSN, MSRA, MSRB1, MSRB2, MSRB3, MTCH2, MTHFD1L, MTHFR, MTLN, MTOR, MTURN, MVB12A, MVD, MVK, MXD4, MYB, MYBL2, MYC, MYG1, MYL5, MYO7A, MZT2A, MZT2B, NAA10, NAA38, NAAA, NADK, NAGA, NAGLU, NAIP, NAPRT, NAXE, NCF4, NCKAP5L, NCR3LG1, NDE1, NDUFA13, NDUFA2, NDUFA3, NDUFA9, NDUFAF2, NDUFB9, NDUFS6, NDUFS7, NDUFS8, NDUFV1, NECAP2, NEU3, NFAM1, NFE2, NFKB2, NHERF1, NHP2, NIPAL3, NIPSNAP1, NISCH, NME1, NMNAT3, NMRAL1, NOCT, NOTCH2NLA, NOXA1, NPC1, NPDC1, NPIPA2, NPLOC4, NPM3, NPTXR, NRROS, NSDHL, NSFL1C, NSUN5, NT5C3B, NT5DC2, NT5M, NTPCR, NUDCD3, NUDT14, NUDT16, NUDT16L1, NUP210, NUP93, NUTF2, NXN, NXT1, OGDH, OLFML2B, OLFML3, OLIG1, OPLAH, OPRL1, ORAI1, ORAI3, OSGEP, OSM, OTOA, OXCT1, P2RX4, P2RY2, P2RY6, P2RY8, P3H3, PA2G4, PACC1, PAFAH1B3, PALD1, PAQR4, PAQR8, PC, PCBD1, PCBP1, PCCA, PCCB, PCYOX1L, PCYT2, PDE4B, PDE6G, PDLIM2, PDPN, PDZD11, PEBP4, PECAM1, PELI3, PEMT, PEPD, PEX6, PFAS, PGA3, PGA4, PGA5, PGAM5, PGAP3, PGD, PGGHG, PGLS, PGPEP1, PHACTR3, PHB2, PHETA1, PHF19, PI4K2A, PI4KA, PICK1, PIGQ, PIGS, PIGZ, PIK3C2B, PIK3CD, PIK3IP1, PIK3R2, PIN1, PINX1, PIR, PITPNA, PITPNM1, PLA2G15, PLD3, PLEK, PLEKHO2, PLK1, PLK3, PLPPR3, PLXNB2, PLXNC1, PMF1-BGLAP, PMP22, PNKD, PODXL2, POLD2, POLDIP2, POLR1E, POLR1H, POLR2J2, POLR2L, POMZP3, PPCDC, PPFIBP2, PPM1H, PPM1L, PPOX, PPP1R35, PPP5C, PPT2, PQBP1, PRADC1, PRAM1, PRC1, PRCP, PRDX1, PRELID1, PRKACA, PRKAR1B, PRMT1, PRMT5, PROK2, PRORP, PRPF40B, PRR11, PRR5, PRR7, PRSS36, PRXL2B, PSEN2, PSKH1, PSMA7, PSMB10, PSMB3, PSMB5, PSMB6, PSMB7, PSMC3, PSMC4, PSMD1, PSMD13, PSMD2, PSMD3, PSME3, PSMG3, PSPH, PSRC1, PSTPIP1, PTDSS2, PTGES, PTGES2, PTGIR, PTMS, PTP4A3, PTPA, PTPN18, PTRH1, PTRHD1, PUF60, PXN, PYGL, PYROXD2, QARS1, QTGAL, RAB20, RAB32, RAB33A, RAB37, RAB3IL1, RAB44, RAB5C, RAB7B, RABL6, RACGAP1, RANBP10, RANGAP1, RAP1GAP2, RASGEF1C, RASGRP4, RASSF4, RBM14, RBM38, RCSD1, REEP6, RELB, RENBP, RFLNB, RHBDD2, RHOBTB2, RHOC, RHOG, RIMBP3B, RIN3, RMI2, RMND5B, RNASE1, RNF115, RNF125, RNF130, RNF166, RNF187, RNF19B, RNF25, RNPEP, ROGDI, ROPN1L, RORC, RPL12, RPL13, RPL13A, RPL15, RPL18, RPL18A, RPL27, RPL29, RPL3, RPL32, RPL35, RPL35A, RPL36, RPL37, RPL37A, RPL39, RPL4, RPL41, RPL7A, RPL8, RPL9, RPLP0, RPP25L, RPS10, RPS10-NUDT3, RPS11, RPS13, RPS14, RPS15, RPS16, RPS18, RPS19, RPS2, RPS21, RPS23, RPS29, RPS3, RPS3A, RPS4X, RPS5, RPS6, RPS6KA4, RPS6KB2, RPS9, RPSA, RPSA2, RRP12, RSAD1, RTN4R, RUVBL1, RUVBL2, S100A9, S100B, S100P, SASH3, SCAMP4, SCAMP5, SCAND1, SCD, SCLY, SCNM1, SCPEP1, SCRN2, SDHAF4, SDS, SDSL, SEC14L1, SELENOO, SELPLG, SEMA4C, SEMA7A, SENP3, SEPHS1, SETD4, SFXN2, SH2B2, SH3PXD2B, SIGIRR, SIGLEC11, SIGLEC15, SIGLEC16, SIGMAR1, SIRPA, SIRPB2, SIRT2, SLA, SLAMF1, SLC12A9, SLC13A3, SLC19A1, SLC20A1, SLC22A16, SLC25A1, SLC25A11, SLC25A12, SLC25A15, SLC25A19, SLC25A23, SLC25A3, SLC25A33, SLC25A39, SLC25A44, SLC25A5, SLC25A6, SLC26A11, SLC27A1, SLC27A4, SLC27A5, SLC31A2, SLC33A2, SLC35F6, SLC38A12, SLC38A7, SLC39A3, SLC43A2, SLC66A1, SLC67A1, SLC6A16, SLC7A7, SLC7A8, SLCO2B1, SLIT3, SLX1A, SLX9, SMARCD3, SMIM29, SMPD1, SNRNP25, SNRPN, SNX11, SNX12, SNX17, SNX8, SORCS2, SORT1, SOWAHD, SOX12, SPATA12, SPATA13, SPECC1, SPNS1, SPRY1, SPSB1, SQLE, SREBF1, SREBF2, SSBP4, SSNA1, ST6GAL1, ST8SIA4, STAB1, STAT5A, STAT5B, STIMATE, STMN1, STN1, STOML1, STRN4, STUB1, STX10, SUFU, SULT1A1, SUMF2, SUOX, SV2B, SYTL3, TAB1, TACO1, TAGLN2, TALDO1, TANGO2, TARBP2, TARP, TBC1D10A, TBC1D14, TBCB, TBL2, TBL3, TCEA2, TCF4, TCN2, TECPR1, TENT5C, TESC, TEX264, TFAP4, TFDP2, TGIF2, THBS3, THOC5, THOP1, TIMM13, TIMM17B, TIMM50, TIMM8B, TIMP2, TIPE2, TK1, TKT, TLE5, TLE6, TMCO6, TMEM102, TMEM106C, TMEM120A, TMEM121B, TMEM129, TMEM134, TMEM138, TMEM141, TMEM147, TMEM14C, TMEM183A, TMEM205, TMEM250, TMEM256, TMEM42, TMEM86A, TMEM97, TMIGD3, TMPO, TMPRSS9, TMSB4X, TMT1A, TNF, TNFSF13, TOP2A, TOR3A, TP53I11, TPCN1, TPGS1, TPGS2, TPRG1L, TPRN, TPX2, TRAF3IP3, TRAF7, TRAP1, TRAPPC6A, TRAPPC9, TREM2, TREML1, TRIM28, TRPM2, TRPV2, TSC2, TSEN54, TSPAN10, TSPAN15, TSPAN18, TSPAN33, TSSC4, TST, TTC5, TUBA1A, TUBA1B, TUBA1C, TUBB, TUBB2A, TUBB4B, TUBG1, TUFM, TXNRD2, TYMS, TYRO3, TYROBP, TYW2, UBAC2, UBALD2, UBB, UBE2M, UBL7, UBTD1, UBXN1, UCK2, UCP2, UFD1, ULK3, ULK4, UNC13B, UNC45A, UPB1, UQCC2, UQCC3, UQCC5, UQCRC1, UROC1, USF2, USP13, USP30, USP39, USP4, USP5, USP54, UST, VAC14, VAMP8, VARS1, VASP, VAT1, VAV1, VCP, VILL, VPS18, VPS25, VPS26B, VPS28, VPS37C, VPS37D, VPS4A, VPS51, VSIG4, VSIR, VWA5A, VWF, WDR1, WDR18, WDR25, WDR76, WDR91, WIPF3, WWP2, XK, XXYLT1, ZDHHC18, ZHX3, ZMYND15, ZMYND19, ZNF219, ZNF362, ZNF524, ZNF593, ZNF618, ZNF71, ZWINT, ZYX

Column: pntd.0012085.s006.xlsx-48h_upregulated_genes-elements
Genes (156): ABL2, ADGRL1, ADTRP, ANXA1, APOA4, APOL6, ARHGAP24, ATG9B, BCL6, BRCA2, BST2, BTN3A2, C21orf91, CALB2, CARMIL3, CASP1, CASP7, CCDC14, CCDC186, CCDC88B, CCN3, CCND1, CCR5, CDC42EP4, CLSTN3, CMPK2, CMYA5, CTTN, DAPP1, DDX60, DHRS9, DNAJA1, DTX3L, EBF1, EIF2AK2, ENPP2, ENTHD1, EPHB2, ERG, EXOSC9, F5, FCGR3A, FGD2, FGF11, FGL2, FLT1, FNIP2, GCA, GLIPR1, H2BC5, HELZ2, HERC5, HERC6, HLA-DOB, HNRNPDL, HSPA1B, HSPA6, IFI35, IFI44, IFI44L, IFIH1, IFIT1, IFIT2, IFIT3, IFIT5, IFITM3, IL1RN, INHBA, ITPR3, JADE1, KAZN, KCNJ1, KLF10, KMO, LAP3, LINC02798, LMO7, LPAR4, LRRC32, LY75-CD302, MIOS, MMP13, MS4A14, MS4A7, MX2, MYO10, NCOA7, NEB, NEXN, NHSL2, NHSL3, NMI, NPIPB12, NPIPB6, NR4A2, NRXN3, NT5E, NUTM2E, OAS1, OAS2, OAS3, PAM, PARP14, PARP9, PAX8, PHF11, PITPNM3, PLEKHA4, PLIN2, PLSCR1, PRG2, PRG3, PRXL2A, RAPGEF4, RDH10, RIGI, RNF213, RRN3, RSAD2, RUNX1, SAFB2, SAMD9, SAMD9L, SAMHD1, SHC3, SLC5A3, SNTB2, SP110, STAT1, TAP2, TCAF2, TDRD7, TENT5A, TIE1, TLR3, TLR4, TMEM123, TNFSF13B, TRIM14, TRIM22, TRIM34, TRIM38, TRIM5, TRIM54, TXNIP, USP18, UTRN, VCAN, XAF1, ZCCHC2, ZEB2, ZNF107, ZNF326, ZNF366, ZNF469, ZNF782

Column: pntd.0012085.s006.xlsx-48h_downregulated_genes-elements
Genes (495): ABHD14B, ABHD17A, ABLIM3, ABTB1, ACAT2, ACO1, ACOX3, ACP2, ACSS2, ACTR1B, ACY1, ADAP1, ADGRE1, ADGRG3, ADORA3, AGBL5, AGRP, AGTRAP, AKR1A1, AKR7A2, ALDH3B1, ALDH4A1, ALKBH7, ALOX15, ALOX5AP, AMDHD2, ANKRD39, ANTKMT, ANXA11, AP2S1, APEH, APRT, ARF5, ARHGAP1, ARHGEF3, ASIC1, ASL, ASMTL, ATG2A, ATG7, ATP5F1D, ATP5MC2, ATP6V0B, ATP6V0C, ATP6V0D1, ATP8B4, ATPAF2, B3GNT8, BABAM2, BATF3, BBC3, BBLN, BCAS3, BCKDHA, BCKDK, BCL3, BRI3, BTBD6, BTG2, C11orf68, C19orf53, C2, C5AR2, C8G, CACNA2D4, CAMK1, CAPG, CAPNS1, CCDC159, CCDC167, CCDC22, CCL1, CCL23, CCL4L2, CCL5, CCNB2, CCND3, CD1A, CD1C, CD209, CD22, CD300A, CD300LB, CD37, CD4, CDA, CDCA4, CFP, CHLSN, CHMP4A, CHST2, CIB1, CIDEB, CITED4, CKLF, CLCN7, CLEC10A, CLIP2, COPE, CORO1A, CORO1B, CORO7, COX4I1, COX7A2, COX8A, CPNE1, CRYBB1, CRYL1, CSF1R, CST7, CTSA, CTSD, CTSH, CUTA, CXCL16, CYBA, CYP46A1, CYP51A1, DAAM2, DAGLB, DCTN3, DCXR, DENND3, DGAT1, DGCR6L, DHCR7, DHPS, DHRS1, DHRS7B, DMAC1, DNPH1, DOCK9, DPM3, DPP7, EBP, ECM1, EDEM2, EEF1B2, EEF1G, EGFL7, EGR3, EHMT2, EIF2B2, EIF3F, ELOB, ERCC1, ERCC2, ERG28, ETHE1, EXOSC4, FAAP100, FADS1, FADS2, FAHD2B, FAM222A, FAM89B, FBXW5, FBXW9, FCER1G, FCGBP, FCGR1A, FCGRT, FCSK, FDFT1, FDPS, FIBP, FIS1, FKBP8, FLOT1, FMNL1, FPGS, FPR1, FUCA1, FXYD2, FXYD6, FZD1, GAA, GABARAP, GALK1, GAMT, GATD3, GET3, GFUS, GGT1, GGT5, GLMP, GNPTG, GPR108, GPR157, GPR183, GPR84, GPSM3, GPX1, GRAMD1A, GRK6, GSTO1, GUK1, HAGHL, HM13, HMGCL, HPS1, HS3ST2, HSD17B14, ICAM1, ICOSLG, IDH2, IGFLR1, IL16, IL22RA2, IL32, ITGA5, ITGAD, ITGAX, JOSD2, JUNB, JUP, KATNB1, KIF22, KLF2, KLHDC3, KRT3, KRT36, KYAT1, LAT, LAT2, LDLR, LGALS1, LGALS12, LILRA1, LILRA5, LMBR1L, LOC102723996, LPCAT4, LRP3, LRRC25, LST1, LTB4R, LTB4R2, MAD2L2, MAEA, MAG, MAP1S, MAP2K2, MARCO, MCRIP1, MDH2, MELTF, MFNG, MICAL1, MID1IP1, MIEN1, MLST8, MMP10, MMP14, MMP2, MOSPD3, MPG, MPND, MREG, MRPL52, MSMO1, MVB12A, MVD, MVK, MXD4, MYBPH, MYL5, MZT2A, MZT2B, NAA10, NAA38, NAGPA, NCF1, NCF4, NDUFA11, NDUFA13, NDUFA2, NDUFAF3, NDUFB7, NDUFS7, NDUFS8, NECTIN4, NEU1, NHERF1, NICOL1, NIPSNAP1, NMNAT1, NT5DC2, NTPCR, NUBP2, NUCB1, NUDT16L1, NUDT22, OLIG1, OPLAH, OSBP2, OSM, OTUB2, OXLD1, P2RX1, P2RX4, P2RY6, PAQR8, PARVB, PC, PCCA, PCK2, PCSK6, PCYOX1L, PCYT2, PDE4B, PDZD11, PFKL, PGA3, PGA5, PGAP3, PGLS, PHPT1, PIK3IP1, PITX1, PLAU, PLAUR, PLD3, PLK3, PLOD3, PMM1, PNKD, PNKP, PPBP, PPDPF, PRAM1, PRDX6, PROCR, PROK2, PRSS22, PRSS36, PSMB10, PTCRA, PTGES, PYROXD2, QPCTL, RAB32, RAB37, RAB4B, RASA4B, RASGEF1C, RBM38, RENBP, RFNG, RHBDD2, RHOBTB2, RIN3, RNASE1, RNF144A, RNPEPL1, ROPN1L, RPL13, RPL18, RPL18A, RPL29, RPL35, RPL36, RPL37A, RPL7A, RPL8, RPLP2, RPP25L, RPS10, RPS13, RPS18, RPS19, RPS2, RPS21, RPS29, RPS3A, RPS5, RPS6KB2, RPS9, RTN4R, S100A6, S100A9, S100B, SCAND1, SCD, SDHAF4, SELPLG, SEMA4C, SH3BGRL3, SH3PXD2B, SIGLEC15, SIRT2, SLC20A1, SLC25A1, SLC25A29, SLC25A3, SLC25A6, SLC26A11, SLC38A12, SLC43A1, SLC43A2, SLC44A2, SLC67A1, SLC7A7, SLIT3, SLX1A, SMARCD3, SMDT1, SMIM29, SMPD1, SMYD3, SNAI1, SNRPN, SNX8, SPNS1, SPRY1, SPRYD3, SRA1, SREBF2, ST8SIA4, STAC, SULT1A1, SUMF2, TAGLN2, TARP, TAX1BP3, TBC1D10A, TBC1D17, TBCD, TCEA2, TCF25, TDRKH, TECR, TESC, TEX22, TEX264, THEM6, TIMP2, TKFC, TM4SF19, TMEM106C, TMEM120A, TMEM141, TMEM147, TMEM163, TMEM256, TMEM86A, TMEM8B, TMEM97, TNF, TNFAIP8L2-SCNM1, TNFSF13, TNFSF15, TNNI2, TOM1, TP53INP2, TPCN1, TRAPPC2L, TREM1, TREM2, TRIB3, TRPM2, TRPV2, TSC2, TSPAN10, TSPAN33, TUBA1A, TYMS, TYROBP, UBA52, UBL7, UBXN6, UCP2, UQCRC1, UROD, USF2, USP30, VAC14, VAT1, VPS11, VPS26B, VPS28, VPS37C, VSIG4, VWA5A, VWF, WARS1, WBP2, WDR25, WDR83OS, WIPF3, YIF1A, ZMAT5, ZMYND15, ZNF524, ZNHIT1
